Gene lists read by software from the paper's tables and supplementary files (Rummagene). Names were converted to human gene symbols, whatever the organism studied; row order is not kept.

Genes (7): BMPR1B GDF5 HOXD13 IHH NOG PTHLH ROR2
Column: 12887_2022_Article_3564.nxml--Gene_Locus_MIM_number
Caption: and foot malformation that is characterized by abnormally shortened or missing phalanges and/or metacarpals/metatarsals [**1**]  Types of isolated brachydactylyIHH[5][6][7]BMPR1BHOXD13ROR2NOGGDF5PTHLH

Paper: PMC9446770
